Source: Rummagene, which extracts columns of genes from supplementary tables. Genes are given as human symbols even where the study used another organism, and not in the table's order.

Genes (7): ATP13A2 FBXO7 LRRK2 PARK7 PINK1 PLA2G6 UCHL1
Column: v1.xml-TABLE_II-Gene

Genes (11): ANG DCTN1 DPP6 FIG4 FUS NEFH PRPH SETX SOD1 TARDBP VAPB
Column: v1.xml-TABLE_III-Gene

Paper: PMC3530202
